Gene lists read by software from the paper's tables and supplementary files (Rummagene). Names were converted to human gene symbols, whatever the organism studied; row order is not kept.

Genes (175): ZFAND6, UBL5, CBFB, LBR, SLC16A11, SRGAP1, COL5A1, RAB3GAP1, PIGG, FARP2, LRRC61, ALPK2, ZMYND10, SLC30A5, SRSF4, ITPK1, DNASE2B, VPS33A, MTA3, FOXP2, MAML2, TMPRSS15, SENP1, SPHK2, NLK, ANK3, METTL4, GTF2H4, UBXN7, CSDE1, CHFR, CTNS, LARS2, PTDSS2, ERC2, BKGD, NEURL2, PI4K2B, MIB1, CRLS1, POFUT2, SPATA6L, RAD50, KRTAP20-1, EIF2A, NGLY1, AKAP17A, NME6, DSPP, ESPL1, STX1A, LRRC40, COASY, LIN54, CPSF4, TARDBP, EDEM2, TMX3, MAN2C1, CAPN9, NUP205, FOXN3, NT5DC3, SGSM3, HIRA, CYLD, PHRF1, PUDP, PC, XKR6, ANKRD13C, NBN, NFKB1, PAQR3, MLH1, TIPRL, ACACB, DHDH, EDEM1, CPT1B, MX2, ISCA2, GRHPR, CTPS1, METTL2B, UNC50, TEX2, TMEM38A, NDUFAF5, SCAI, CPVL, ATL3, MCM8, DCLRE1C, AKAP14, RORC, ORC5, IPMK, CAPN15, ABCC10, ARHGAP39, LIMS1, RUBCN, CCNL1, RBCK1, PDE4B, PRAF2, PELP1, SLC26A11, NAPEPLD, TDO2, PPFIBP1, TMEM231, TOP2A, FBXO48, CBS, RCOR3, DYM, SAV1, MTHFR, LRRC46, SLC35D1, DNA2, ADAT1, SUZ12, SNX14, CHD1L, NFE2L1, CABLES2, KIF1A, COQ10B, KANSL1L, ACACA, MAPK11, STX18, KHNYN, ADCK5, ALKBH6, SLC33A1, ZW10, ERG, ZC3H14, CCDC51, POLG, AK8, UBLCP1, CAMK2D, ITFG2, SCO1, XRCC1, TMEM107, ATG5, COMMD2, FAM120C, CASP10, USP21, TOPORS, SERINC5, RBKS, CAMTA1, MAP2K3, SHKBP1, NOL4L, ZFR, MAST3, U2AF2, INTS13, SDC4, MAPK14, ALG13, CHRNA3, CDC123, UQCR10, SCLY, ANAPC4
Column: pgen.1007828.s012.xlsx-ints3_RNAi-GENE
Caption: primary splicing defect induced by ints RNAi. PSI = Percent Spliced-In. For details see **S4 Table**  List of ints RNAi-induced splicing changes.Output of the vast-tools analysis. Column headers: GENE—Gene symbol of mammalian ortholog; EVENT—VAST-DB event ID; COORD—Genomic coordinate of the alternative sequence; LENGTH—Length of the alternative sequence; FullCO—Full set of genomic coordinates of the alternative splicing event; COMPLEX—Type of event; dPSI ints RNAi—Difference of inclusion levels (PSI ints—PSI GFP); X1_GFP_c—Estimated percent of sequence inclusion in sample GFP, Replicate c; X1_GFP_c-Q—Quality scores, and number of corrected inclusion and exclusion reads for sample GFP, Replicate c. The quality scores are encoded as follows: A,B,C,D,E@F,G: A—Read coverage based on actual reads; B—Read coverage based on corrected reads; C—Read coverage, based on uncorrected reads mapping only to the reference C1A, AC2 or C1C2 splice junctions; D—Imbalance of reads mapping to inclusion splice junctions; E—Complexity of the event; F&G—total number of reads, corrected for mappability, supporting inclusion (F) and exclusion (G). For a detailed description see: https://github.com/vastgroup/vast-tools#comparing-psis-between-samples. Sheet Summary: Numbers of identified splicing changes detected in ints RNAi (columns B&C), of those present in the VAST-DB and evaluated for the respective comparison (column D) and enrichment of exon skipping events compared with the respective event type (columns E&F).(XLSX)  Click here for additional data file

Genes (93): NBN, MIB1, RUBCN, TOPORS, MBNL3, SLC35D1, CTPS1, PRAF2, CASP10, AKAP17A, RILPL1, PSMC3IP, MTERF3, CDK11A, DYM, PHRF1, TNKS2, MAT2B, ANAPC4, SCAI, TMEM41A, TOPBP1, ANK3, DIP2C, PDE4B, MYH11, KDM1A, SLX1B, COQ3, DCLRE1C, ASNSD1, NME6, IPMK, PCCA, HDAC6, GLIPR2, UBL5, CYLD, SALL1, CDC50A, PEX6, FOXJ3, PCDHB8, CAPN9, DHDH, TARDBP, CNOT8, ERC2, USP21, RAB27B, UNC50, SERPINB13, NFKB1, RBKS, PICK1, NLK, UBXN7, CIAO3, SLC41A1, MX2, SLC4A1AP, FARP2, MAN2C1, MDP1, KTN1, PDE7A, ALG13, ALKBH6, UBAC1, ATL3, SLC25A38, CAPSL, METTL4, ABCB8, FOXK1, TIPRL, CCNL1, METTL14, SLC16A13, ARHGAP20, BKGD, FBXO48, INCENP, FOXN3, FERRY3, NFE2L1, SLC67A2, RMND5B, MED12, ESPL1, UBXN4, SRSF4, DSPP
Column: pgen.1007828.s012.xlsx-ints9_RNAi-GENE

Genes (39): CASP10, CCNL1, SRSF4, ERC2, DYM, METTL4, MAN2C1, FOXN3, PHRF1, FBXO48, RUBCN, TARDBP, TIPRL, UBXN7, DSPP, UBL5, NME6, DCLRE1C, AKAP17A, FARP2, PDE4B, MIB1, ALG13, UNC50, NFKB1, ALKBH6, PRAF2, BKGD, DHDH, NBN, CTPS1, ATL3, NFE2L1, ESPL1, RBKS, TOPORS, ANK3, IPMK, NLK
Column: pgen.1007828.s012.xlsx-Shared-GENE

Paper: PMC6312358
